Paper: PMC9647424
Source: Rummagene, which extracts columns of genes from supplementary tables. Genes are given as human symbols even where the study used another organism, and not in the table's order.

Column: mmc1.docx-1-Gene_symbol
Caption: Multimedia component 1
Genes (8): SOD3, GAPDH, KEAP1, SOD2, CAT, NQO1, HMOX1, SOD1
